Paper: PMC8389563
Gene lists read by software from the paper's tables and supplementary files (Rummagene). Names were converted to human gene symbols, whatever the organism studied; row order is not kept.

Column: biomedicines-09-00918.nxml--Symbol
Caption: ligase parkin, work together and serve as major players in mitochondrial quality control [137]. **Table 1**  PD-associated genes and their functional association with mitochondriaSNCAParkinUnknownUCHL1PINK1DJ-1LRRK2ATP13A2Unknown, not GIGYF2HTRA2PLA2G6FBXO7VPS35EIF4G1DNAJC6SYNJ1DNAJC13CHCHD2VPS13C
Genes (18): PLA2G6 DNAJC6 HTRA2 ATP13A2 PINK1 SNCA SYNJ1 CHCHD2 PARK7 VPS35 FBXO7 GIGYF2 LRRK2 UCHL1 EIF4G1 PRKN DNAJC13 VPS13C

Column: biomedicines-09-00918.nxml--Gene_Name
Genes (16): HTRA2 DNAJC6 PINK1 CHCHD2 VPS35 UCHL1 DNAJC13 EIF4G1 PARK7 SYNJ1 LRRK2 ATP13A2 FBXO7 SNCA PLA2G6 VPS13C
